Paper: PMC7599240
Gene lists read by software from the paper's tables and supplementary files (Rummagene). Names were converted to human gene symbols, whatever the organism studied; row order is not kept.

Column: 41598_2020_Article_72518.nxml--Unnamed_0
Genes (5): FBXW7 KRAS PIK3CA PTEN TP53
